Paper: PMC2361840
Source: Rummagene, which extracts columns of genes from supplementary tables. Genes are given as human symbols even where the study used another organism, and not in the table's order.

Column: 92-6602261x1.doc-0-Locus
Caption: Click here for additional data file
Genes (49): ABCC4, ACOT2, AMD1, BORCS5, C20orf96, COPG1, COX7B, CREB3L4, CTDSPL, EHF, ELK4, FUS, GAK, GDF15, HMG20B, HOXB13, HSPA8, ILF3, KCTD3, KLK3, LRBA, MOV10, NCAM2, NDUFA6, NKX3-1, PARK7, PFDN5, PRAC1, PRKACB, RANBP2, RBMX, RCHY1, RDH11, RPL17, RPL31, RPL34, RPL39, RPL41, RPS4X, RPS6, SCLY, SCO1, SERP1, ST7L, STEAP2, TBCA, TBX3, ZNF207, ZNF33B

Column: 92-6602261x2.doc-0-Locus
Caption: Click here for additional data file
Genes (51): ACADVL, ADPRHL1, AMD1, ATRAID, B3GALT4, CDCP1, COPG1, CTDSPL, EIF5B, ELK4, ELOVL5, FLNB, HMG20B, HOXB13, HSPA8, ILF3, KCTD3, KLK2, KLK3, NECAB3, NUFIP1, OR51E2, PARK7, PEX19, PFDN5, PRAC1, RAB4B, RBM4, RDH11, RPL10, RPL17, RPL18, RPL3, RPL32, RPL34, RPL37, RPL4, RPL41, RPL5, RPS24, RPS4X, RPS6, RPSA, SLC2A4RG, SLC45A3, SPON2, STEAP2, SYTL1, TBX3, TOB1, ZNF207
